Paper: PMC2592720
Gene lists read by software from the paper's tables and supplementary files (Rummagene). Names were converted to human gene symbols, whatever the organism studied; row order is not kept.

Column: gb-2008-9-9-r142-S2.xls-Cortical-Unnamed_0
Caption: 1 is a table listing various parameters of the analyzed genes. Additional data file **2**  Additional data file 2Presented is a table listing the GO enrichments for the genes that are over-expressed in the cortical regions  Click here for file
Genes (1048): CDKAL1 DTNB DNAJB14 GRIA3 SCN9A PAK5 NOS1AP PTPRD LZTS3 FA2H NME7 TULP4 MGAT3 KLHDC3 MKKS PTK2B COBL FAM168B MEF2A SUPT7L PDS5B APPBP2 CORO2B NMNAT2 GLTP SLC49A3 MAN2A1 SNPH SHBG ATP9A PRRG1 ANKRD11 PPP2CA UBA5 PRNP B3GALT1 NSF DCUN1D2 PAX7 MPRIP CDK19 SCG3 DPYSL2 LRRC3 VSIG2 FEZ1 FAM234B SCN2B TPPP YWHAB SNRNP70 WNT10B CLN6 GSK3A TBC1D17 SPTBN2 GABRA1 PSEN1 SMYD2 CAMTA2 NCOA5 MTUS2 COL9A1 EPHA4 ZNF32 PDE1B ARAP2 PSRC1 PLPP5 SENP7 HTR5A BBLN TSPAN18 NRXN3 GNB3 NCOA1 TBC1D5 EXOC7 AGAP1 MAP3K13 WASF1 NUAK1 CYP39A1 TCF19 PSD MAP4K5 MSANTD3 MAPK3 IFNA2 KLHL26 CORO2A PLP1 SYTL2 SLC9A2 ZHX3 TRIM17 ITPK1 IQSEC1 ZNF74 RBM41 APP MED13 S100G MYO1A TNPO2 SLC25A39 KIAA0930 PAFAH1B1 BAZ2B CIAO3 SUSD4 PHF24 CELF2 TSPOAP1 PCDHB15 DENND4A R3HDM1 TEF SERINC1 OPRM1 PDGFRL HIGD1B DUSP3 CNTNAP2 SIRT2 MAPK1 CRYBA1 ING4 SPOP GRIN1 MACROD1 QTMAN ATP6V1B2 CHN1 ZDHHC17 B3GALT2 PPFIA2 APBB1 CA5B GRM3 PURA TM6SF1 BCL2L10 SLC7A10 DEXI SCRN1 SLC25A12 TRIM23 EPHB6 MYO9A APC BTC CHD5 NRDE2 CHTF18 ARL8B CRYGC FGF9 GFOD1 DYNC1H1 RASAL1 ANK3 TSC1 MYO5A ACSL3 KIF5C DLG1 TNK2 BRINP1 ATRNL1 SNAP25 PLLP PHF13 BRMS1 SPP1 SLC26A1 ATP1B2 STX12 YWHAH RGS11 SMUG1 IFNB1 LARP6 VPS35L TSC2 FAM131A STOML1 XRCC3 AHCYL1 MAST4 CAMK2A RUNDC3B APLP1 TMEM179B NCAM1 RFXAP RAPGEF5 ADCY2 SERPINI1 MYT1L PLXNB3 PYCR3 MCMBP SNTG2 RGS4 B3GNT3 SLCO1C1 FGF17 ZFYVE16 CENPB SDCBP2 BEX1 CHD9 MAFG BFSP2 SLC66A3 DCST2 ART5 PFDN1 UGT8 SYBU SYNGR3 TTYH1 RNF185 PDE8A ADGRB2 SFXN3 SMAD9 MAPK9 CSRNP3 TMEM59L THY1 ACTR6 GET1 BTBD3 CTDNEP1 TNRC6B ARSF URGCP MARCHF6 TNP2 HKDC1 LYRM4 CNP PLA2G4C VPS13D ATP6V0A1 NAGPA STXBP1 CX3CL1 WIF1 SLC17A7 TP53I11 VPS41 ZBTB17 DMXL1 ZNF444 VSX1 ZNF365 RCAN2 TBKBP1 PRKAA2 RRP1 C1orf216 RUNDC3A DNAJC6 WIPF2 SDC3 EZH1 EHD3 SYP AZI2 ACO2 MRAS ADGRB1 RSRC1 UGGT2 DRC5 CDK5R2 P2RX7 MBP SLC35A5 WNT1 GPM6B POLR3H ATP1B1 SC5D ENTPD2 PPP6R2 PARD6B SNX10 PIK3CB NRXN2 TESPA1 OR2J3 GABRB1 CDH9 HPS3 MAP2 RAB6B RTN1 USP47 CERT1 CBR4 TAF6 GABBR2 COQ3 SHISAL1 PAAF1 PCNX2 SLC14A1 CDK14 KCNJ10 KCNF1 RTN4 ZNF292 SLC7A2 DNM1 PLCB1 NDUFB8 NECAB2 UGT2A3 INPP5F SLC5A7 MAPT SHC2 DYNLRB1 MAP7D1 LDB2 SPOCK1 DNM1L RAB5C MAP6D1 UNC13A HOXD10 NAP1L2 LFNG HERC1 CLCN2 NRN1 ZFYVE9 FBXO3 MCF2 CFDP1 CC2D1A NCALD SLC30A4 PODNL1 TSPYL1 REEP2 RAB40B SULT4A1 CRYGB SBSPON SV2B DPP6 PRADC1 CDH22 AK5 SYT5 ADIPOR2 DICER1 PRR36 CCP110 GABRG2 ZNF770 RNFT2 CYP2J2 TFCP2 ABCB9 FGF12 SMPD1 DLG4 RLN3 RIMBP2 SORBS1 TIMM22 PANK3 GAS7 NLGN1 GDI1 SCN1A HIPK2 GPM6A KIAA0319 ARHGEF4 EEF1A2 MAPK8IP3 SLC9A6 AAK1 SYT11 NDP DDX23 MYO10 SLC13A1 ADRA1D NTM DYSF CSTPP1 HPSE2 STXBP6 SLC75A1 TRIM37 CLCN4 PTCH2 ADRA1B TMEM144 EPS15 ZNF157 PDE6B KCNN1 SORT1 RANBP6 TMEM177 TBCB SETD5 C1orf56 OXCT1 ZFR APOLD1 CDH4 RPS6KA5 PTK2 FAAH ATP6V1C1 HIP1R MRPS34 CYSTM1 FLT1 RPRD2 APBA2 HBS1L RNF170 ABHD17B DOCK3 TAGLN3 PDCL3 CHST8 PLEKHM2 LRP4 PNKP CCN4 ARPP19 CACNB2 SEPTIN4 CCDC106 PLCH2 TACR3 SH3GL2 ADGRL1 PPIG FAM107A DYNC1I1 PDE4A LMO4 GRIA2 RAPGEF4 ZC2HC1A SLC25A22 OLIG2 ANK2 FEZ2 GDAP1 SCNN1D OR2J2 SCN2A BSN CAMK1D CAP2 SLITRK5 HPCAL4 CAMKV NR3C2 PRKCA SYS1 RAB5B TRNAU1AP TONSL EPB41L3 CTNND2 GPRC5B PCDH9 SMYD5 ZNF358 CNKSR2 SLC6A1 GRINA IDUA ZBTB7B COL9A2 C19orf25 SEMA3E DCTN6 CBX6 CHI3L1 SNCG NTRK2 MCTP1 UBXN6 UCHL1 KCNK13 SLC4A8 FRYL TMEM184B CCDC78 SPTBN1 GNA14 CALY PGM3 UBQLN2 SYNJ1 TOGARAM1 DNAJC7 LIN7B CHST1 GPR143 NAP1L3 IDS TYRO3 ZNF428 BRINP3 MT4 MMP17 TIGD6 SLC1A2 APC2 NEBL PDZD7 ZNF135 NUDT5 LRIG1 NFKBIL1 ASTN1 ACAP3 SPARCL1 PHACTR1 RFC4 HARS1 MTHFS STAU2 FRMPD4 CHRM3 DEAF1 RPS6KC1 CHRNG SLC25A18 ATP2B1 STX1A USP11 ABR DMAP1 KCNJ2 MYO3A CAMK2G PLEKHA5 NRGN AGAP2 SRPK2 CDH6 ZNF44 EYA3 ETNPPL TUSC2 CNTNAP1 SCHIP1 TRHDE KMT5B HLF GAS2L1 PRKACB PADI1 LRRTM4 BCAN PRR5L LGI1 PDE2A ERI3 NDFIP1 ATP6V0A2 MAP1B SHTN1 SIRPA WDFY3 SRGAP3 DYNC2I2 ASTE1 OMG ELAVL2 ATP13A2 CCDC85B KALRN NDOR1 DPYSL4 VCPIP1 PJA2 PON2 NLK CLIP3 ASPA FGD1 SGSM2 ARNT2 BCL2L2 CAMK2N1 WNT2B KCNV1 AASDHPPT PIGB CDC37 ANTKMT ITFG1 MDH1 DLGAP2 CDH10 RABEP1 SLC44A1 LMO3 FLRT1 AQP4 NME3 RBFOX1 FXYD6 NUDCD3 IPO9 C2orf72 PTPN11 TTLL7 AP3B2 CNNM1 NT5C QKI FXR2 SNX24 ZACN CA10 BASP1 PTPA EXOG GRAMD2B CTXN1 GCK GAD1 JPH3 SLC46A1 EDN2 EGR3 RGS7 MRTFB BICD1 FKBP8 IFIT1 PLPPR1 CHRNA2 AKAP11 CHRNE BMERB1 DDN GLS SNTG1 PCSK6 ATP6V1E1 RALGAPA1 PSD3 ATP1A2 PIP5K1C NEU2 OXR1 CACNB3 IBSP NELL1 NPTX1 INO80E PTN NOS3 CIT TWSG1 PPP2R5B ERC2 NRTN LRRC26 PNPLA6 CEND1 ATP6AP1 CCDC92 RIMS2 TMEM223 SLC25A44 RPH3A SESN1 CACNB4 NT5DC3 KLHL2 STAMBP CAMTA1 PREX2 MAPRE2 CTIF PLXNB1 ZNF140 CPLANE1 CAMK1 H1-6 CSNK1E GMFB MAP2K4 REEP5 SCN1B RABGAP1 NRCAM MAPK4 MAST3 RAB3GAP1 ZBTB40 CRY2 NDUFA8 IQCK MAPK8IP2 PREPL CPNE6 OFD1 SORCS3 IL18 ENTPD6 SLC1A3 LHX2 ARHGAP5 DDAH1 MAGI2 KCND3 AQP6 GHSR ZFP2 MAP1A SLC35E3 GTF3C5 ATP6V1D ARL15 MOG DCLK1 RAB11FIP2 DOC2A RSBN1 CCKBR KCNQ4 KIF3A WBP2 CLASP1 BOLA1 MYH13 RPS6KA2 IPCEF1 PLCH1 LGSN FKTN WDR7 ACIN1 NFASC NHLH1 RGS20 NR1D2 PIP4K2A VIP DLGAP1 FBXW7 INSM2 DBNDD1 SLC12A5 GUCY1B1 RAPGEF2 DYNC1LI2 ITPKA TECPR2 NRSN2 PHKG1 MAPRE3 NAV3 PSPN NDUFAF5 ADCYAP1R1 ZNF536 BAIAP2 CACNG3 GAREM1 GOLGA7 DIXDC1 EIF4A2 NELL2 KIFAP3 ENPP2 SLC6A20 HOMER1 DIP2C FZD8 ATP8A2 ERBIN RUSC2 PAQR3 ZNF281 LZTS1 GNGT1 HNF4G MAGEB3 CNIH3 TRIO PDE6A OTUD3 GABRP MOBP SASH1 FOSL1 FKRP PTPN14 SYT1 XRCC1 ALKBH7 NDUFS2 BLTP1 CLDND1 EMX2 GNG13 CDK17 SPRED2 NOL4 MTUS1 EVX1 GOSR1 R3HDM2 COPG1 RIMS3 CD28 MECP2 TRPC5 SEPTIN5 CDH12 UEVLD CDH18 MAP4K4 OPCML CYRIA ATG9B PDCD1LG2 PPP1R26 NDRG4 FOXL1 ARHGAP32 CNTN2 MAS1 GDF11 ASIC2 NGDN C2CD2L FNDC4 CABP5 GFRA2 KCNB1 PALM MOCS2 GNAI1 RNF41 IQSEC2 NACC2 GPHA2 PRDM4 ENTREP2 GIPR ATP2B3 ARMC7 SV2A PAK1 CABIN1 SLC9A3 GNAQ PTPRT SMARCC2 GABRA2 MYCBP2 GPC5 DUSP8 B4GALT2 PHLPP2 MAGOHB ENC1 LPCAT4 IFT22 CLSTN3 MTMR9 ATP8A1 CSPG5 NKX2-2 NTF3 SUSD5 LIMCH1 CBX2 GRAMD1C SHANK2 ELAVL4 EFR3A SCAMP5 PHYHIP RASL10A LRIT1 FAIM2 ST18 SCRG1 PTPRN2 BCAS1 HOXC13 MNAT1 SNCB GPR50 PDE6C NPDC1 EPN3 TSC22D1 OLFM1 GJA3 DNAJB2 FSTL4 LRRC8B STXBP3 GPR37 SS18L1 PSMD12 SCN3B MEF2D CLASP2 ANKEF1 ZBTB38 NLGN3 NNT SLC4A7 MACIR SUMF2 USP33 ZNF184 SNN NPPC SLC25A26 ZNF189 MT3 DDX24 BLCAP NEFM GLP2R CABP1 SHC3 DDHD2 PDZD2 DCTN1 GDPD2 ADD1 LSAMP PDP1 RTN3 SPTAN1 SEMA6B ARAF GATB ZFP57 AHDC1 HAGHL DOCK4 PROCA1 HTR2A RAB3A KIF1B TMEM160 ZNF667 CEP170B GDAP1L1 LRP3 CACNA1A TNIK MVB12B PRKCB SEC14L5 TXNDC11 CDKL3 ELAC2 KATNBL1 BTBD2 KLF8 MYF5 SIPA1L1 PALB2 ARHGEF9 PCSK2 NECAP1 BRINP2 SEC61A2 ACTR1A DYNLT3 FASTKD3 HDAC7 C1orf21 NPAS2 ASCC1 ENPP4 WBP4 DOP1A DIRAS2 SLC22A17 VPS45 ABHD8 SPTBN4 DTX1 OSBPL1A UPF3B TRIM2 NCDN LDLRAD4 G3BP2 TM2D3 H1-1 BPNT2 LRAT RYR2 GOLGA2 TCF7L2 TCEAL2 GAP43 FGFR2 SLITRK3 VASH2 RAX NUTM1 GRIN2A PFN2 GREM2 CAMSAP2 HTT FBXO41 ZBTB7A GPR37L1 FKBPL ZNF354A KCNC1 PIK3R1 CCK PIK3R2 ZER1 SNAP91 CA11 RBBP5 PKP4 STMN4 SUCLA2 TRIM9
